Gene lists read by software from the paper's tables and supplementary files (Rummagene). Names were converted to human gene symbols, whatever the organism studied; row order is not kept.

Genes (109): ACKR1 ADORA1 BCL2 BMP4 BPI BTK C1QA CCL1 CCL13 CCL20 CCL7 CCR2 CCR6 CD1A CD207 CD247 CD33 CD40LG CD46 CD55 CD8A CEACAM3 CEACAM8 CR1 CXCL14 CXCR1 CXCR2 CYSLTR2 DAP DUSP4 ESR1 FKBP4 FPR2 FYN HLA-DQB2 HRH1 HRH2 IFNG IL12RB2 IL13RA2 IL17A IL18RAP IL21R IL22 IL25 IL33R IL6 INS IRAK3 IRF2 IRF4 ITGA4 KCNH8 KIR2DS4 KIR3DL2 LAG3 LAIR1 LCP2 LILRA1 LILRA2 LILRA3 LILRA4 LILRA5 LILRA6 LILRB1 LILRB2 LILRB3 LILRB4 LILRB5 MADD MAP3K14 MARCO MEF2C MMP9 MSR1 MUC1 NCR1 NFATC1 NLRP3 NR2F1 NR4A2 PAG1 PAK1 PAX5 PDE2A PDE4C PDPK1 PGLYRP3 PGLYRP4 PIK3R5 PLCB4 PPP2R3A PRKCB PTGER4 PTPN13 RASSF5 RFX4 S100A8 SIGLEC10 SIGLEC5 SIGLEC7 SIRPB1 SIRPG SOCS2 SPTAN1 SYK TBX21 TREM1 TREM2
Column: pone.0126836.s012.doc-0-Symbol
Caption: (88.0%) and 47 (37.6%) were also found to be aberrantly methylated in the GSE54503 (**S10 Table**)  110 Aberrantly Methylated Inflammation-related Genes Validated in GSE54503 Dataset.(DOC)  Click here for additional data file

Genes (204): ADCY1 ADCY5 ADCY6 ALCAM APAF1 ATF2 B3GAT1 BAK1 BCL2 C1QA C1QC C1R C6 C7 C8A C8B C9 CAMK4 CAPN1 CAPN2 CAPNS1 CASP2 CASP8AP2 CAT CAVIN2 CCL19 CCL20 CCL21 CCR1 CD14 CD160 CD1C CD1D CD207 CD226 CD244 CD247 CD300A CD33 CD34 CD4 CD46 CDK1 CFD CFI CFP CR1 CREB1 CSF1R CSF3R CSNK2A1 CSNK2B CTNNB1 CTTN CXCL1 CXCL12 CXCL14 CXCL2 CXCR1 CXCR2 DAP3 DAXX DFFA DPEP2 DUSP1 EDNRB EIF2AK2 ENAH ENG ESR1 FAF1 FAS FASLG FLT3 FOS FOSL1 FOXO1 FPR2 FYN GRB2 HDAC1 HMMR HSPB2 IGSF3 IL10RA IL13RA2 IL16 IL18R1 IL18RAP IL1B IL33R IL6 ILF2 INPPL1 IRF7 IRF8 ITGA2 ITGA5 ITGA6 ITGAD KIR3DL3 KLRB1 KLRK1 LAG3 LCP2 LECT2 LIFR LILRA1 LILRA5 LILRB1 LILRB2 LILRB5 LMNA LTA4H MAL MAP3K7 MAPK1 MAPK14 MAPK3 MAPK9 MAPKAPK5 MARCO MASP1 MASP2 MAVS MBL2 MED1 MEF2D MEFV MICB NCOA2 NFIL3 NFRKB NLRC4 NLRP3 NR4A1 NRAS PAK1 PARP1 PDE1A PDE2A PDGFRA PDPK1 PEDS1 PGLYRP2 PIK3CA PIK3CB PLCB1 PLCB2 PPP1CC PPP2R1A PRKAR2A PRKAR2B PRKCB PSMA1 PSMB5 PTGDR PTGIR PTGIS PTK2 PTPN13 RAF1 RASA1 RHEB RHOA RIPK2 ROCK2 RPS6KB1 S100A12 S100A8 SCARF1 SELP SEMA4D SERPING1 SH2D1B SHC1 SIGLEC1 SIGLEC7 SOCS2 SOCS3 SOCS4 SOCS5 SOS1 SPTAN1 STAT4 TBX21 TBXA2R TBXAS1 TGFBR1 THEM4 THY1 TICAM2 TLR4 TNFRSF10C TNFRSF10D TNFSF12 TRAF2 TSC1 TXK VTCN1 YWHAB YWHAG YWHAH YWHAZ
Column: pone.0126836.s011.doc-0-Symbol
Caption: 200 (79.4%) and 204 (81.0%) were verified in the GSE14520 (S8 Table) and GSE25097 (**S9 Table**)  204 Aberrantly Expressed Inflammation-related Genes Validated in GSE25097 Dataset.(DOC)  Click here for additional data file

Genes (251): ADAM17 ADCY1 ADCY5 ADCY6 AKR1C3 ALCAM APAF1 ATF1 ATF2 B3GAT1 BAK1 BBC3 BCL2 BMPR1A C1QA C1QC C1R C6 C7 C8A C8B C9 CAMK4 CAPN1 CAPN2 CAPNS1 CASP2 CASP8AP2 CAT CAVIN2 CCL15 CCL19 CCL20 CCL21 CCR1 CD14 CD160 CD1C CD1D CD1E CD207 CD226 CD244 CD247 CD300A CD33 CD34 CD4 CD46 CDK1 CFD CFI CFP CHUK CR1 CREB1 CSF1R CSF3R CSNK2A1 CSNK2B CTNNB1 CTTN CXCL1 CXCL12 CXCL14 CXCL2 CXCR1 CXCR2 DAP3 DAXX DFFA DIABLO DPEP2 DUSP1 EDNRB EIF2AK2 ELANE ENAH ENG ESR1 FAF1 FAS FASLG FCGR2B FCGR3A FLT3 FOS FOSL1 FOXO1 FPR2 FYN GMEB1 GRB2 HDAC1 HMGN1 HMMR HRH2 HSP90AA1 HSP90AB1 HSP90B1 HSPB1 HSPB2 HSPD1 IFI30 IGSF3 IL10RA IL11 IL13RA2 IL16 IL17D IL18R1 IL18RAP IL1B IL33R IL6 ILF2 ILK INPPL1 INS IRF7 IRF8 ITGA2 ITGA5 ITGA6 ITGAD KIR2DS4 KIR3DL3 KLRB1 KLRC1 KLRK1 LAG3 LCP2 LECT2 LIFR LILRA1 LILRA5 LILRB1 LILRB2 LILRB5 LMNA LTA4H MAL MAP2K3 MAP3K7 MAPK1 MAPK14 MAPK3 MAPK9 MAPKAPK5 MARCO MASP1 MASP2 MAVS MBL2 MED1 MEF2D MEFV MICB NCOA2 NCR1 NFIL3 NFRKB NLRC4 NLRP3 NMI NR4A1 NRAS PAK1 PARP1 PDE1A PDE2A PDGFRA PDPK1 PEDS1 PGLYRP2 PIAS1 PIAS3 PIK3CA PIK3CB PLCB1 PLCB2 PPP1CA PPP1CB PPP1CC PPP2CA PPP2R1A PRDX1 PRKAR2A PRKAR2B PRKCB PSMA1 PSMB5 PTGDR PTGES3 PTGIR PTGIS PTK2 PTPN11 PTPN12 PTPN13 RAF1 RASA1 RHEB RHOA RIPK2 RIPK3 ROCK1 ROCK2 RPS6KB1 S100A12 S100A8 SCARF1 SELP SEMA4D SERPING1 SH2D1B SHC1 SIGLEC1 SIGLEC7 SOCS2 SOCS3 SOCS4 SOCS5 SOS1 SPTAN1 STAT4 TBK1 TBX21 TBXA2R TBXAS1 TDP2 TGFBR1 THEM4 THY1 TICAM2 TLR4 TNFRSF10C TNFRSF10D TNFRSF1A TNFSF12 TNFSF8 TRAF2 TSC1 TXK VTCN1 YWHAB YWHAG YWHAH YWHAQ YWHAZ ZEB1
Column: pone.0126836.s005.doc-0-Symbol
Caption: Among them, 121 transcripts (114 genes) were up-regulated while 139 (138 genes) were down-regulated (**S3 Table**)  Inflammation-related Genes with Dysregulated Expression in HCC.(DOC)  Click here for additional data file

Genes (123): ACKR1 ADORA1 ADRA2A BCL2 BMP4 BPI BTK C1QA C4BPB CCL1 CCL13 CCL20 CCL7 CCND1 CCR2 CCR6 CD1A CD207 CD247 CD27 CD33 CD40LG CD46 CD55 CD8A CEACAM3 CEACAM8 CR1 CXCL14 CXCR1 CXCR2 CYSLTR2 DAP DUSP4 ESR1 FKBP4 FPR2 FYN HLA-DMA HLA-DQB2 HRH1 HRH2 IFIH1 IFNA5 IFNG IFNK IL12RB2 IL13RA2 IL17A IL18RAP IL21R IL22 IL25 IL33R IL6 INS IRAK3 IRF2 IRF4 ITGA4 JUN KCNH8 KIR2DS4 KIR3DL2 LAG3 LAIR1 LCP2 LILRA1 LILRA2 LILRA3 LILRA4 LILRA5 LILRA6 LILRB1 LILRB2 LILRB3 LILRB4 LILRB5 MADD MAP3K14 MARCO MEF2C MMP9 MSR1 MUC1 NCR1 NFATC1 NLRP3 NR2F1 NR4A2 NRAS PAG1 PAK1 PAX5 PDE2A PDE4C PDPK1 PGLYRP3 PGLYRP4 PIK3R5 PLCB4 PPP2R3A PRKAR1A PRKCB PTGER4 PTPN13 RASSF5 RFX4 S100A8 SIGLEC10 SIGLEC5 SIGLEC7 SIRPB1 SIRPG SLA2 SLC3A2 SOCS2 SPTAN1 SYK TBX21 TRAF5 TREM1 TREM2
Column: pone.0126836.s006.doc-0-Symbol
Caption: differentially methylated probes in the FYN gene with one hypermethylated and the other hypomethylated (**S4 Table**)  Inflammation-related Genes with Aberrant Methylation in HCC.(DOC)  Click here for additional data file

Genes (56): ADCY1 ADCY5 AKR1C3 ALCAM ATF1 B3GAT1 BCL2 C8A C8B CAMK4 CAPN1 CREB1 CSF3R CTTN CXCL12 CXCL14 DAP3 EDNRB ENAH ESR1 FAF1 FLT3 FOXO1 FYN GRB2 IL16 IL18R1 IL33R IRF8 ITGA6 MAP2K3 MARCO MASP1 NCOA2 NLRP3 PARP1 PDE1A PDE2A PDGFRA PIAS1 PIK3CB PLCB1 PPP2CA PRKCB PTK2 PTPN13 RAF1 RHEB STAT4 TDP2 THEM4 TNFSF8 TSC1 VTCN1 YWHAQ ZEB1
Column: pone.0126836.s009.doc-0-Symbol
Caption: correlation between the expression levels and copy numbers for 56 genes (Fig 2B and **S7 Table**)  Inflammation-related Genes with SCNAs Associated with Expression Changes in HCC.(DOC)  Click here for additional data file

Genes (47): ACKR1 ADORA1 BMP4 BPI C1QA CCL1 CCL13 CCL20 CCL7 CCR6 CD1A CD33 CD40LG CEACAM3 HLA-DQB2 HRH1 HRH2 IFNA5 IFNG IL13RA2 IL18RAP IL21R IL22 IL33R INS IRF4 LILRA1 LILRA2 LILRA3 LILRA4 LILRA5 LILRB2 LILRB3 LILRB4 LILRB5 MAP3K14 MARCO MSR1 PDE4C PDPK1 PGLYRP3 PLCB4 S100A8 SIGLEC7 SIRPB1 TREM1 TREM2
Column: pone.0126836.s013.doc-0-Symbol
Caption: were also found to be aberrantly methylated in the GSE54503 (S10 Table) and GSE37988 (**S11 Table**)  47 Aberrantly Methylated Inflammation-related Genes Validated in GSE37988 Dataset.(DOC)  Click here for additional data file

Genes (285): ABL1 ACE ACIN1 ADCY1 ADCY2 ADCY4 ADCY5 AKR1C3 AKT2 AKT3 ALCAM ALOX5 ALOX5AP ALS2 ARAF ATF1 ATF3 B3GAT1 BAD BBC3 BCAR1 BCL2 BCL2L1 BIRC2 BLNK BMPR1B BMPR2 BRAF BTRC C1QB C5 C8A C8B CABIN1 CAMK1D CAMK4 CAPN1 CAPN10 CARD14 CASP1 CASP7 CD101 CD180 CD2 CD244 CD40LG CD44 CD48 CD53 CD55 CD9 CD96 CD99 CDK1 CKLF CR1 CR2 CRADD CREB1 CREBBP CSF1R CSF2RB CSF3R CSK CTNNB1 CTSS CTTN CX3CL1 CXCL11 CXCL12 CXCL13 CXCL14 CYBB CYSLTR1 DAP3 DAPK1 DAPP1 DFFB DPP4 EDNRA EDNRB EGF EGFR ELK1 ENAH ESR1 ETS1 EZR FAF1 FAS FCGR2B FLT3 FOXO1 FOXP3 FYN GAB1 GAS2 GLCCI1 GRB2 GRK2 HLA-DOA HLA-DQA1 HLA-DQB2 HRH1 ICAM2 ICOSLG IFNAR2 IGSF3 IL10RB IL12RB1 IL13RA1 IL15 IL16 IL17RA IL17RB IL18R1 IL19 IL1A IL1R1 IL22RA1 IL23R IL2RA IL2RB IL31RA IL33R IL5RA INPP5D IRAK2 IRAK4 IRF2 IRF6 IRF8 ITGA1 ITGA4 ITGA6 ITGAV ITGB2 ITGB3 ITK JAK1 JAK2 KIR3DL2 KLRD1 KSR1 LBP LIFR LILRB4 LIMS1 LRRC23 LYN MAP2K3 MAP2K4 MAP2K6 MAP3K3 MAP3K5 MAP3K8 MAPKAPK2 MARCO MASP1 MDM2 MED14 MEF2A MGST2 MGST3 MMP2 MS4A1 MSR1 MYH10 MYH4 MYH9 NCAM1 NCOA2 NFATC1 NFATC2 NFKB1 NLRP1 NLRP2 NLRP3 NOD2 NOS2 NT5E OAS2 OSMR PARP1 PAX5 PDCD1LG2 PDE1A PDE1B PDE1C PDE2A PDE3A PDE3B PDE4B PDE4D PDGFRA PDGFRB PGLYRP4 PIAS1 PIAS2 PIK3AP1 PIK3CA PIK3CB PIK3R3 PIK3R5 PLA2G2A PLCB1 PLCB4 PLCG1 PPARG PPARGC1A PPM1A PPP1R7 PPP2CA PPP2R3A PPP3CA PPP3CB PPP3CC PRDX4 PRKACB PRKCA PRKCB PRKCE PRKCQ PRKCZ PSMA1 PSMB9 PTEN PTGFR PTK2 PTK2B PTPN13 PTPRC PTPRK PTPRU RAC2 RAF1 RAP1A RASSF5 RFX4 RHEB RIGI RIPK1 RPS6KA5 SELL SH2D1A SHB SIRPB1 SIRPG SLAMF1 SLAMF6 SOCS4 SOCS6 SOS2 STAT1 STAT3 STAT4 STAT5B SYK SYNGAP1 TANK TBXAS1 TDP2 TEC TFEB TGFB2 TGFBR2 THEM4 TLN2 TLR5 TLR7 TLR8 TNFAIP3 TNFRSF11B TNFRSF19 TNFRSF21 TNFSF11 TNFSF4 TNFSF8 TNIP1 TRAF5 TREM1 TSC1 VTCN1 YWHAQ ZEB1
Column: pone.0126836.s007.doc-0-Symbol
Caption: difference between tumor and non-tumor tissues, exhibiting effects in both directions across 15 genes (**S5 Table**)  Inflammation-related genes with SCNAs in HCC.(DOC)  Click here for additional data file

Genes (11): BCL2 CCL20 CR1 ESR1 FYN LAG3 NRAS PRKCB PTPN13 SOCS2 SPTAN1
Column: pone.0126836.s008.doc-0-Symbol
Caption: correlation between the expression levels and DNA methylation for 11 genes (Fig 2A and **S6 Table**)  Inflammation-related Genes with DNA Methylation Changes Associated with Inverse Expression Changes in HCC.(DOC)  Click here for additional data file

Genes (200): ADCY1 AKR1C3 ALCAM APAF1 ATF1 ATF2 B3GAT1 BAK1 BMPR1A C1QA C1R C6 C7 C8A C8B C9 CAPN1 CAPN2 CAPNS1 CASP8AP2 CAT CAVIN2 CCL19 CCL20 CCL21 CCR1 CD14 CD160 CD1C CD1D CD1E CD226 CD244 CD247 CD300A CD33 CD34 CD4 CD46 CDK1 CFD CFI CFP CHUK CR1 CREB1 CSF1R CSNK2A1 CSNK2B CTNNB1 CTTN CXCL12 CXCL14 CXCL2 CXCR2 DAP3 DAXX DIABLO DPEP2 DUSP1 EDNRB ENAH ENG ESR1 FAF1 FAS FASLG FCGR2B FLT3 FOS FOSL1 FOXO1 FYN GRB2 HDAC1 HMGN1 HMMR HSP90AA1 HSP90AB1 HSP90B1 HSPB2 HSPD1 IFI30 IGSF3 IL10RA IL11 IL13RA2 IL16 IL18R1 IL18RAP IL1B IL33R ILF2 ILK INPPL1 IRF7 IRF8 ITGA5 ITGA6 KIR3DL3 KLRB1 KLRK1 LAG3 LCP2 LECT2 LIFR LILRA1 LILRA5 LILRB1 LILRB2 LILRB5 LMNA LTA4H MAP2K3 MAP3K7 MAPK1 MAPK14 MAPK9 MAPKAPK5 MARCO MASP1 MASP2 MBL2 MED1 MEFV MICB NCOA2 NCR1 NFRKB NMI NR4A1 NRAS PAK1 PARP1 PDE2A PDGFRA PDPK1 PIAS1 PIAS3 PIK3CB PLCB1 PLCB2 PPP1CA PPP1CB PPP1CC PPP2CA PPP2R1A PRDX1 PRKAR2A PRKAR2B PRKCB PSMA1 PSMB5 PTGDR PTGES3 PTGIR PTGIS PTK2 PTPN11 PTPN12 PTPN13 RAF1 RASA1 RHEB RHOA RIPK2 ROCK1 ROCK2 RPS6KB1 S100A12 SCARF1 SELP SERPING1 SHC1 SIGLEC1 SIGLEC7 SOCS2 SOCS3 SOCS5 SOS1 SPTAN1 STAT4 TBK1 TBX21 TBXA2R TBXAS1 TDP2 THY1 TLR4 TNFRSF10C TNFRSF1A TNFSF12 TNFSF8 TRAF2 TXK VTCN1 YWHAB YWHAH YWHAQ YWHAZ
Column: pone.0126836.s010.doc-0-Symbol
Caption: found in our study, 200 (79.4%) and 204 (81.0%) were verified in the GSE14520 (**S8 Table**)  200 Aberrantly Expressed Inflammation-related Genes Validated in GSE14520 Dataset.(DOC)  Click here for additional data file

Paper: PMC4429029
